Paper: PMC7408457
Source: Rummagene, which extracts columns of genes from supplementary tables. Genes are given as human symbols even where the study used another organism, and not in the table's order.

Column: cells-09-01680.nxml--Gene
Genes (10): KDR, NFKB1, RELA, VEGFA, GAPDH, PDK1, PTEN, EPAS1, CA9, AKT1
